Paper: PMC3725600
Source: Rummagene, which extracts columns of genes from supplementary tables. Genes are given as human symbols even where the study used another organism, and not in the table's order.

Column: v1.xml-Table_5-ADME_Core_Gene
Genes (5): CYP2C19 CYP2C9 CYP2D6 SLCO1B1 TPMT
